Paper: PMC11872570 (part 1 of 3)
Source: Rummagene, which extracts columns of genes from supplementary tables. Genes are given as human symbols even where the study used another organism, and not in the table's order.

Column: mmc1.xlsx-S04_Heatmap-T_Genes
Genes (2001): RPL7L1, ADAMTS3, FASN, FH, PLCG1, CEP78, EIF3H, GIGYF2, RANBP1, OAF, FRAS1, PFDN4, PCSK6, GC, CUEDC1, NPTN, SAV1, SHISA2, PIN4, PSMA1, CNP, RNASEH2A, CHST12, TFG, XPO5, METRNL, ACBD3, AIMP1, SUPT5H, QNG1, PYM1, MOV10, ZNF703, BASP1, STXBP2, MARK2, KYAT3, NFKB2, MATR3, NOP56, SEH1L, SART1, RNASEH2B, BAG6, OSTN, SMCHD1, CAMK2D, ILF3, U2SURP, YWHAH, TOMM70, FARP2, TBC1D15, EIF4E, RECQL, ZW10, RETREG3, RPL19, PSME1, PCBD1, TRMT1, DIP2C, ADAMTSL4, MSI2, LMAN1, TRIM28, GDF11, HBA1, GNAZ, SLC7A5, RPL27A, COL4A1, TNFSF9, ADH5, KRT14, B3GNT5, PSMC2, BAG3, ECM1, SCAF8, SLC39A14, SLC7A1, PF4, PDCD5, CCT4, TTR, COL12A1, MBD3, GPS1, GTF3C1, SLC5A3, RPS14, YKT6, CETN2, CNOT12, UXS1, PTX3, ANKFY1, MYO1C, FUS, ATXN2, HEATR1, DNAJB1, C1QTNF3, TMEM106B, C1QB, HSPE1, ADRM1, MICAL3, KRR1, PKLR, SDF4, EPHA2, HSPA2, KIF20A, RPS3A, PACSIN2, RPL10A, CALCB, APOC2, IFT27, TUBGCP6, SPAST, ATP6V1G1, NEK9, DHX38, DCAF1, LAMA5, TUBGCP5, POLR2B, DCTN1, DUSP3, GANAB, RTN4RL2, F7, NETO2, FGD2, ZNRD2, CDK17, ANAPC4, TMOD2, FGG, ADAM15, BLMH, EIF2B4, CENPA, EXOC8, ANP32E, PCDH9, EPHA3, UTP18, BRIX1, DNM1L, XRCC6, LGALS1, SERPINF2, MEAK7, ANXA5, DSC3, ALB, PLXND1, MYO1D, SERPING1, TRMT5, PHB2, BTAF1, CTSF, ATXN2L, TMED4, KHSRP, BUB3, NONO, ELAC2, MAP7D1, PUS1, DCPH1, SRSF7, TLL1, POLR2C, ZC3H13, FKBP15, MYH14, THOC1, GLG1, COL4A6, FHOD1, RBMX, HMGA2, B3GAT3, ANXA4, GSTM2, TAF15, RABEPK, SCAF4, CP, B4GALT4, EIF3E, IGF1R, NUDT21, ARHGEF2, H2AC21, RAB1A, DLST, SLC39A10, DCHS1, UBTF, SEPTIN7, MVB12A, RAB8A, GNG7, PPM1L, UBE2L3, GPATCH4, DNAJB4, LRCH2, PLOD2, RSRC2, ITGA5, KNG1, SCFD1, SGTA, MACROH2A1, QSOX2, DPYSL5, ADSL, FBLN5, BAG4, SLC38A2, ADAMTS1, TTYH2, AKR1B10, QARS1, PPT1, IGHMBP2, COL3A1, SEC24B, TPP2, RBM14, TIMP1, PDCD6IP, CHMP4B, PNPO, RAN, CHAF1B, POLB, NCBP3, TMEM51, BRAT1, CCDC124, PLAA, CD109, ATRN, SAAL1, NHERF1, CPNE1, GPLD1, PHF6, AFM, NHLRC2, MED23, SNRPB2, FGA, IFNGR1, TXNRD1, JUND, ADIPOQ, KLKB1, CASC3, MLF2, HMGA1, SAFB2, SSR4, NCAPG, RTN3, HSPD1, DLAT, FLNB, ITIH3, MDK, F13B, PRPF19, ABCF1, TPI1, HNRNPH1, TMX1, CYRIB, ATP6V1E1, LGR4, FKBP4, CMSS1, COPB1, NRP2, DDX20, CD99, AARS1, GBA1, PVR, ARMC8, ZCCHC8, CRNKL1, RPL29, RPS25, MGAT5, IGF2BP2, PKM, C8orf33, WBP11, TOM1L2, TUBB4A, APOE, COPG2, ZRANB2, MBL2, PROZ, FHL1, RAB9A, STUB1, HNRNPH3, DRG1, ARID1A, EXTL2, PPP6R1, EIF2AK2, GNB4, LIG1, XIAP, MECP2, ACO1, PSMA6, SLC38A1, COPS7A, PCBP2, TTC28, WNK1, KRT23, VARS1, MCM3, TGFB1, TUBGCP2, PSMB4, AKAP8, UBTD1, DPF2, ST6GALNAC6, UROD, SMC3, CIZ1, CFI, CNN3, CEMIP2, CTNNA1, KIF7, CHMP6, DPM1, ANO6, TMSB10, PPP2R1B, PSMD11, GRK6, COMP, COL26A1, AP3M1, COTL1, RRP9, MAPK3, CPNE8, STXBP3, RAB7A, ACAN, SERPINA7, SEC23B, PRKRA, AHSG, RPL36A, ANTXR1, HOXA5, CHPF, POP1, PABPC4L, HAPLN3, RGN, U2AF2, ALDH9A1, TAOK1, GCN1, ELP1, PHKA1, DYNC1I2, TRAFD1, SEC61A1, QKI, PRMT3, PHB1, TCP1, ZC3H14, IGFBP4, ANKS1A, SENP3, PRMT1, HTATSF1, HNRNPL, ATR, NHERF2, WDR75, ACTL6A, CCT8, PPP1R14B, TTC27, CTTN, EHD2, PDLIM3, C6, CDC40, SLC6A15, GPX3, CCDC8, ARG1, POSTN, SNRNP200, TUBGCP3, DCUN1D5, NUP54, SLC6A11, RAE1, B4GALT1, CTSZ, MSH3, TSPAN6, TARDBP, PRRC1, BANF1, ECE1, MAPK1, LAMB2, CHMP5, CAND1, SAE1, ITGA2, RBM3, YLPM1, RBCK1, SRI, DDX21, WDR12, INPPL1, PSMA5, APOD, P4HB, RAB14, TP53, RPS16, DNAAF5, BAZ1A, NEDD4, MST1, HSPBP1, RPS2, PROSER2, NUP214, PXDN, FAM3C, CPNE2, PLCD3, PSMD13, NCKAP1, DDX5, NIT2, RDX, HS3ST3B1, ABI3BP, HNRNPH2, FOXC1, ANXA2, TNRC6B, TCF25, OCLN, BZW2, RANBP2, HNRNPUL2, WIPF1, PSMD1, DNAJB11, TRIR, LUM, NAE1, DNAJC9, NAA25, PPP1CC, LOX, TUBB2B, CD44, PPHLN1, MSTO1, PSME4, GYS1, ARAF, DKK2, ACSL4, SSBP1, SON, QDPR, NUP98, SARNP, GLMN, MCM2, ALG13, NLGN2, MDH2, SSU72, SMARCA5, CLTA, SP1, LRPPRC, SPON1, CPSF2, SPTAN1, SEMA3D, ARRDC1, APOM, CSTF3, POF1B, TSG101, RPL8, AGRN, PRRC2A, CAPN5, MYEF2, ZNHIT2, KIRREL1, BZW1, ALKBH5, HNRNPA1, QRICH1, BCAM, RAB23, GNG12, FOXK1, FGB, PSMD2, TAB2, RPL36AL, PSMB3, SLC27A4, IGFBP6, BAIAP2L1, TYRP1, HS6ST2, SOD1, TP53BP2, LTBP2, TBCA, POLR2F, KCTD3, IGFBP5, ITGAV, PTPRA, GMPPA, RPL23A, SMARCD3, ARL1, POLR2H, EPHA4, FBN2, COG6, EPHX1, POLR3A, SNRPD2, H1-0, RPL18A, RPL5, EIF3K, IRS4, KIF5B, SCAMP3, HNRNPUL1, OSTC, FGFBP3, CSRP2, QTRT2, MAP4, CTSV, PDXP, EIF3A, AMPD2, SHMT2, FTH1, RACK1, PHF5A, STK3, HNRNPA3, TSC2, RPL37A, WDHD1, SMO, TSR1, P3H1, PLCB3, HABP2, STK4, STC2, THOC7, MBTPS1, NANS, SNX18, LARP4, EIF4B, AKAP13, SULF2, FN1, MKNK2, RADX, AKR1B1, THBS4, PFKP, LGALS3BP, CDC42, SUGT1, SARM1, PAFAH1B3, CDH1, POLR3D, SYMPK, H1-3, PSMC1, PHKA2, NAA35, PSMD8, ITIH4, MYH9, TCERG1, GAPDH, EPRS1, TALDO1, IGFBP2, NOTCH1, NASP, PSAP, NCAPH, TBP, SCUBE1, TRMT6, CFL1, HSP90B1, EWSR1, THSD4, TIMP2, HSPA4, YIF1A, NUDCD3, SMPDL3B, ATP1B1, PHLDA3, SRSF8, XYLB, SMARCD1, CHMP1A, TP53RK, CCDC86, USP24, ORM1, RFC1, CDK9, BMP2, KLRG2, USO1, SEMA3G, ARL6IP4, MCM6, MDH1, SULT1E1, PXN, SAMHD1, RPL35, GAR1, PLCG2, F11R, SVEP1, SNRNP40, SETD1A, COPG1, CPNE3, PSMC4, COL1A1, YBX1, YWHAZ, PLS3, EPHB2, TLN2, TUBB6, CD58, PDIA3, POLDIP3, GOLGA3, HNRNPM, EHD4, GAA, GNG5, HNRNPC, COPE, CLASP1, APOC1, CAPRIN1, H2AX, ATP2C1, HSD17B4, TFPI2, ABCB1, SEC23IP, BRD8, DDX50, VAC14, XPOT, NOL9, GPRC5C, CD55, CTU2, SMOC1, HECTD1, CAT, PODXL2, PSMA3, LARP1, GPHN, APOA4, PPIH, COPB2, UPF3B, SKIC3, PURB, KDM6A, SMARCE1, PRKCSH, EEF1G, KHNYN, PSMA7, DYNLT1, YWHAG, HNRNPD, PLG, GLRX3, RBBP6, MPG, WDR36, BMS1, PROS1, WDR91, ADNP, NUP107, CHMP4A, FNDC1, G3BP1, ATP11C, AHSA1, CD46, LGALSL, SRSF9, THRAP3, HNRNPA0, LPL, CTCF, COL2A1, MED17, SERINC3, EEF1D, SMPD1, RBFOX2, ARHGAP17, SMG1, WDR26, CFAP20, PDGFRL, RPL22, PDLIM1, DESI1, PZP, AIDA, RRM1, TMPO, USP43, EIF2B3, SRP68, DDAH2, CA2, CPD, TCOF1, PRRC2B, ZC3H15, ITSN1, PNO1, AFG2A, DCTN3, XPC, XAB2, TUBGCP4, CHSY1, PTGFRN, ITGB1, RBP3, FUCA2, ULBP3, WDR81, CMTR1, PRIM2, PDXDC1, PYCR3, ILF2, AHCY, SYAP1, KIAA2013, GAL, XPO7, POLR2A, SRPX, THOC2, EXOSC8, RPF2, FLT1, FLVCR1, TRIM24, ASPN, STX5, TBC1D10B, DTYMK, PRRT4, PRPF3, SMARCA4, EMILIN3, TOP2A, RPS28, CPB2, CLINT1, CDC16, DPYS, HECTD3, WDTC1, IPO7, TUBB2A, MAN1A1, FETUB, LCAT, KMT2D, PTCH1, SLC30A1, RIPK1, POLR3C, SPC25, C1R, ABRAXAS2, HTT, PIK3C2A, EPS15L1, STXBP1, RUVBL2, PSME3, PSPC1, NCR3LG1, NUDC, USP19, ANKRD28, CBS, DARS1, R3HDM1, FBN1, PCDH7, ARF4, CDK7, UGDH, MAMDC2, SERPINF1, LAMP1, RPL4, TLN1, CMAS, UFL1, UBA2, FAT3, FLOT1, COPS5, RPS9, HEBP1, CD320, ANKRD17, IPO4, CLSTN1, F9, VPS28, IRF3, PSMA2, PSMC5, SDK2, NRP1, SUPT16H, GNAQ, KIAA0319L, SRGAP2, FMR1, PHACTR4, PRP4K, MARS1, GTF2I, TES, ARFGAP1, EDC4, NELL2, TBL2, ADD2, CDC37, PRDX4, NOTCH2, RPS6, TRUB1, DYNC1LI1, SHISA3, NF2, ITGA6, AP3S1, H1-4, G3BP2, PHGDH, HTRA1, PPIA, ALDOA, RPS11, DDX39B, ERH, HNRNPU, LIG3, MSI1, MEPCE, CNOT2, H1-10, YWHAB, AKAP9, SRPK1, RAB29, ANAPC2, RNASEH2C, FBLN1, SMC2, APMAP, TOE1, RPL14, TGFBI, LGALS7, LTBP3, SNRPC, NSFL1C, ROR1, LSR, HDGF, CPSF7, POLD1, RECK, CRABP2, MTOR, POR, ADGRL2, MLST8, FERMT2, PYGL, LRP1, KLC4, FRYL, APRT, SPARC, ACAT2, ASL, EFNB2, GEMIN2, LPP, TF, RPL34, EEF1E1, MAP1S, FZD7, VPS37C, ADAM9, RELN, PPP3CA, ZC3HAV1, PPIL2, RDH11, WDR18, WDR70, WTAP, FBXO7, LEPROTL1, PCBP3, SCARB1, CHST14, PFKL, ZNF768, PSMD10, ZFR, MEGF8, HCFC1, DMBT1, GTF3C3, RAB5A, SEC31A, EIF4G1, RPL35A, USP47, RPS19, EEF1B2, H3-3A, NAP1L1, RPS27A, ERBB2, FEN1, COLEC11, KHDRBS1, ZNF207, AP1G1, LMBRD2, API5, ADAP1, RSU1, HAS1, CORO7, NOLC1, SSB, TFAM, PSMB5, EHD1, LARS1, EFEMP1, SRP14, PPP2R1A, WDR46, GAPVD1, FAH, RAB5C, OLFML3, RCN3, BHMT, TPR, FLNA, PRPF6, UBE2V2, MGAT1, PAK4, PEBP1, WDR77, FKRP, RUVBL1, GFUS, CD151, RPL13A, HNRNPF, CXADR, SLC12A2, RAD23A, ENTREP3, F5, OBSL1, LAS1L, INSR, NCSTN, MMP11, TRAPPC12, VAPB, HDAC2, FBLN2, BPNT1, PICALM, NEMF, TNC, CCNYL1, TKFC, EIF4H, ALKAL1, MTR, MCM4, NUFIP2, SNX9, MACF1, GSN, GTF3C2, GEMIN4, LIMS1, COPS6, MSH2, LAP3, CENPB, SIN3A, RCC1, CNNM3, CTPS2, PUF60, EXT2, BPTF, SF3B1, DAGLB, RPL7A, FTL, IMPDH2, ACACA, SPAG9, CALD1, RNF34, GDI2, WASF3, AFDN, CRTAP, LAMA2, STIP1, POLR3B, ATIC, DOCK11, BMP7, IGF2, PARP1, AGL, PLAT, IPO9, HUWE1, BIRC6, ELMO2, PTBP1, PUM3, MARCKSL1, GGH, KRT16, LTBP4, ZNF787, SMIM29, WDR1, EIF3I, CLTC, ASS1, KNOP1, OGN, MYO6, DNAJB6, CELSR3, TGFBR3, ELP3, RRBP1, TIMP3, RPL11, DDX39A, DICER1, TNPO2, MPP2, ITGA4, NCAM1, ACSL3, ITGA1, XRCC5, SMARCD2, SLC25A5, PDLIM5, GFPT1, SARS1, UTP4, CCT7, ESYT1, PRPS2, NUP88, RPL13, GORASP2, NCBP1, MYG1, PRSS23, MAP4K4, SORT1, POLA2, ULK3, SEC22B, SF3B4, BMP1, F11, ATP1A1, FMOD, CSPG5, LARP7, PUM1, RPL15, DISC1, NUP93, HNRNPR, CA12, RBM26, IARS1, UBR5, LAMA4, CHST11, CFH, TRIP6, RAB10, EIF5, NCOA5, PLEKHA1, ST3GAL1, ARRB1, HEG1, YES1, NBN, C7, RAB35, CPSF1, TTC13, RRP12, SELENOP, GNAS, CHD1, AQR, FSTL1, PATL1, MYH10, ASCC2, PRPF4, ALDH16A1, WDR41, SF3B6, BMP4, PURA, S1PR2, MYBBP1A, PTPN1, LMNB1, STRN, TRMT11, CNOT1, GLOD4, VEGFA, YIPF4, CCAR1, RPS7, LAMA1, RPL32, VCAN, SART3, PDCD4, CRKL, APOC3, DPYSL2, MAT2A, H3-7, SRRT, RASA2, GART, TBPL1, LAMA3, PRPF40A, SPOCK3, RPL3, BRD2, HPX, HRG, HMGB3, RPL10, DIP2B, ARL6, CSTF2, EXOSC4, COL1A2, RELA, CSN1S1, PABPC4, AGFG1, DKK1, GPM6B, RPL36, THOC5, HERC1, SEMA3C, PLOD3, MAGED2, NEURL4, RBBP7, SEMA3F, AURKB, EZR, DNAH8, PCSK5, KRT18, HSPG2, MCM7, TPRA1, STRN3, NUP155, DSC2, GRB7, PRMT5, RPS20, PCDH10, CYCS, VCP, DTL, ATP5PO, SCAF1, OTUD7B, GPX4, LSM14B, SMAD5, ENSA, ACIN1, MSN, RAD23B, IPO8, SDK1, MACROH2A2, ADD1, VPS37B, CUL3, CFD, THOP1, MTRR, PMM2, PRPF39, DAG1, BLVRA, EPHA7, GNA12, C3, SCPEP1, COL5A1, CCDC80, RTN4R, BYSL, SH3GL1, RAB21, EIF2S2, EIPR1, ATP6V1A, SCYL2, B4GALT3, STX7, JAM3, HNRNPK, SERPINA5, RBM25, CALR, RNF214, MINK1, IPO11, ALDH1L1, FAU, TP53BP1, COLEC10, RPL17, NDFIP2, MGAT2, SPATS2L, KPLCE, CKM, LRP2, ITIH1, SFPQ, SEMA4G, ENO1, SF3B5, LTBP1, VPS37D, AFP, MYL6, CTSH, CHERP, AOC3, RMND5A, MMP15, ST3GAL4, PTGR2, GLA, TOR1A, RPS5, STAU2, DCD, WBP2, PLRG1, SSRP1, MLF1, NAMPT, RICTOR, PANK4, CACNA2D1, OGT, SUSD5, TSPAN31, BCAS2, SEC23A, TELO2, DYNC2H1, RP2, DPP4, APOA1, ZZEF1, UBAP2, YTHDF2, NSUN2, RSF1, UTP14A, DCTN2, CHORDC1, ANXA6, TUBA4A, RALY, TIA1, PSMD12, AIFM1, SF3A1, PDIA6, NVL, MYADM, SEPTIN9, FMNL2, IMPDH1, PREP, MKRN1, MDC1, NEFL, STAT1, LRRC8E, FAF1, STAM, TSPAN2, SMARCC2, HP, VIM, PRPSAP1, RPIA, CFB, GNPTG, AAK1, F10, LPAR1, ITIH2, REEP5, DNAJA2, LNPEP, UGP2, TNFRSF10D, SRP54, TAGLN2, SF3B2, COL14A1, SYNGR1, TTLL12, TUBB3, CCT2, RPLP2, HSPA8, ANKRD13A, TRIP10, FLII, FUBP1, TMEM167A, DCTPP1, NUP85, ARL6IP5, RPL27, RPL28, RBM4, POLR1A, SH3GLB1, SREK1, NUMBL, DERA, ARRB2, DVL2, PLTP, WDR37, SEPTIN11, DNAJC13, MYCBP2, DDI2, YTHDF3, ACE, EIF4G2, FANCD2, DDX3X, SURF6, MTHFD1, COL6A3, H4C1, MTREX, ARCN1, SF1, LAMC1, SNRPD1, ARSG, H1-2, SDC2, ARIH2, SMC4, TOP2B, CC2D1A, RAB3GAP1, EXOSC9, MCTP2, SMN1, SLC19A2, TFPI, CELF1, MGRN1, EIF3L, NEU1, TBCD, VPS51, CLSTN3, MOXD1, HELZ2, FCGBP, EDC3, MARK3, GNG4, MARCKS, HSD17B10, PSMA4, FAT4, TRMT61B, APOA2, NUMA1, C4BPA, WASL, CHMP3, DENR, TRIOBP, FKBP3, DCP1A, WRNIP1, LMAN2, RAP1A, QPCT, CKB, C4A, EEF2, KDM3B, RPL21, C9, RAVER1, CLEC11A, HMGCS1, DDX46, DAZAP1, PRKAR2B, PLAC9, SRP19, RBP4, KIF2C, SPTBN1, SLC6A8, DCAF13, IGSF3, PRNP, ANAPC5, DCBLD2, RTRAF, CDC23, CDC50A, POLR3E, PTPRF, RPL31, PRRC2C, MSH6, GOLM1, ISCA2, UBR4, ADPGK, RAB4A, C5, PSMB7, INHBE, NID2, RPL26, ALDOC, SCRIB, DSG2, CST3, TSPAN13, PCSK1N, GOLGA2, C19orf25, CPSF3, THOC6, CADM1, RNF20, PRDX6, DEK, TAF5L, DDX17, PSIP1, EXOSC2, DDX18, SMARCAD1, PIN1, SSTR2, G6PD, FERMT3, LIMA1, STK10, STAT5B, SMAP2, EIF3J, RHEB, UBL4A, STAU1, SERPIND1, AP1M1, RBM22, RNASE4, GNAI3, ANKEF1, CLUH, ZNF280C, COLGALT1, FNBP1, SERBP1, HSPA5, CARS1, CCDC6, CHIA, FCN2, ACYP1, HNRNPAB, ACLY, SKIC8, SMYD3, CS, TTI1, SEC16A, CEP55, PLXNA3, RPL18, CACYBP, ZDHHC5, PSMB6, RBBP4, ARFGAP2, EXOSC5, CPSF6, MASP2, LTF, CHD8, GTF3C4, RPL37, NOG, UBA1, ISY1, HAT1, NKRF, SFT2D3, NPTX1, MAEA, ANKRD50, RNF40, SMU1, WDR48, NUP205, CFL2, PPP4R3A, FNBP1L, PFN2, COL6A1, VWF, DIAPH3, PTPN13, KIF11, GEMIN5, COPS2, PTPRS, ZBTB10, A2M, HYOU1, NDRG2, DSP, SPP2, LSAMP, EXOC5, PRKDC, GATAD2B, HERC2, STUM, ASNS, COPS4, FAM171A1, GOLGA7, ARID1B, KIF14, HNRNPDL, RPS23, MARCHF7, SF3A3, HSPA13, ZNF326, HGS, SEC13, AGPS, HLA-B, PNP, WDR3, TRMT112, CTSC, MDGA2, TOP1, TG, GDF7, BPGM, UAP1, GFRA1, BUB1B, PALM, CEP170, CAPN2, SYNCRIP, RPS18, CAD, CACNA2D2, PSTPIP2, FARSA, TENM4, TLE3, DNPEP, PARK7, LAMB1, WDR33, MAT1A, FYN, DUS3L, GPI, DYNC1H1, NIFK, EGFR, ZNF24, FARP1, FAM234B, EIF2B1, TRAPPC8, SEMA6A, ZFAND2B, NXF1, CHMP2B, EMILIN2, EIF4G3, CXCL12, RANBP9, CLU, PLK1, CLTB, HINT1, ILK, YWHAQ, OLA1, STX8, ARL6IP1, ARPC3, PRCP, MTA2, CASP14, PPID, MKLN1, UPF1, GALK1, CCN1, SUPT6H, NDRG1, SPTBN2, NECTIN2, PTPN23, CPVL, PEF1, A1BG, CTSD, AGT, PYGB, CHMP1B, VPS16, CACHD1, TARS1, C1orf226, IGFBP3, CCT3, GTF3C5, ASH2L, DHX15, EXOSC1, HDAC1, PLOD1, F13A1, PNISR, SNRPA, PPIG, APOB, HGFAC, HMCN1, BAIAP2, SERPINC1, HMCES, SERPINA6, HMGN2, BAZ1B, COPA, PGD, LGI2, PRPF8, PAPOLA, ZC3H11A, SRP72, NPPC, USP9X, UBE3C, PCBP1, TSKU, ATAD3A, GSTA5, STXBP6, CKMT1A, OSBPL3, OTUD4, SNAP29, CC2D1B, GDF6, DHX9, SBSN, PIK3R4, MTA1, TTYH3, RAB3GAP2, CRCP, JUP, SUGP2, ATP6AP2, EML4, TOR1B, TRAPPC11, ZDHHC8, PDPK1, CAP1, SERPINA1, NCAPG2, CSPG4, PCOLCE2, PROC, EMB, ELOA, CHD4, SULF1, GPRIN3, F2, DCPS, RPS3, COL10A1, PRPF38A, GDI1, POLM, RPS24, APP, ELAVL1, CD47, LTA4H, PGK1, APOH, SKIC2, PLIN3, SF3A2, JCHAIN, FIP1L1, POLR2E, LOXL2, CIRBP, LRRC4B, UBQLN2, MIB1, EPN2, INA, ADIPOR1, PARP2, KCTD11, RANBP10, NUP160, RPL7, LIMD1, NID1, NDNF, SEPTIN2, PRPF31, CUTA, LDHB, CNN2, MASP1, VCL, RPS4X, FUBP3, MAZ, OSBPL11, VCPIP1, ST6GAL1, CILP2, RFC3, TUBB4B, MIF, DHX36, CPE, CLDND1, SEC24C, MRTO4, MCAM, UBA5, BOP1, HSP90AB1, TNIK, ALDOB, HLA-C, VTA1, COL4A3, THBS1, TSPAN14, VASP, SNX5, RPA1, METAP1, PGM1, IGLL5, ARPC5, NUCB1, PAM, UBAP2L, RAB8B, EPB41L5, EML2, GTF2F1, CCT6A, MEMO1, ROBO2, C8B, ARAP1, NOL6, HLTF, ROBO1, IGF2R, DMAP1, LYN, CDH2, GNE, ARIH1, ZNF503, COL4A2, HNRNPA2B1, UFD1, DNAJB2, LIN28B, SNTB2, ATG3, DKC1, HEATR3, SACS, WDR5, RHBDF2, TIAL1, TBL3, DHX16, DDX47, GSS, COL6A2, R3HCC1, PDE12, EPHA5, NUCB2, PLSCR1, CCT5, PRDX1, PSAT1, ALPL, HSDL2, STRN4, C8A, RPS8, AKAP8L, RAD50, TENM3, LDHA, MDN1, POLR1B, PRKAA1, ALYREF, WASF2, LARP4B, TBCE, NRDC, ACAT1, CNTN1, BLVRB, MORF4L2, C2CD5, PLXNA1, DDX42, SAFB, WWP1, IGF2BP3, RPL6, EGFL7, RGS10, TRAPPC5, C1QA, CARM1, YARS1, CTNNB1, CPN1, DIS3

Column: mmc2.xlsx-S01_FBS_vs_EDS-Genes
Genes (1145): GMPR2, C4BPA, VWF, THBS1, TSPAN32, PLBD2, SERPINA7, ANXA8, GSTP1, YWHAG, SNTB2, LAT, SERPIND1, PDGFD, ADSL, A1BG, ST6GAL1, RSU1, KHSRP, GAA, GNAI3, MGP, CD5, GNAI2, RAP1A, NQO2, NUCLEOLIN, C1R, RPL23, ITGA2B, TGFB1, CAPZB, C8G, PDGFRB, PRDX4, COTL1, RAB8A, AKR1D1, PRKAR2A, PLXDC2, DCTN1, LDLR, CD40, VASP, FLOT1, RPS13, ADAMTSL4, SERPINC1, RPL36, CD84, MYO1C, ADIPOQ, RPL28, RPS18, ARFGAP2, ALDOC, PFKP, CFD, RAB1A, FKBP1A, PSMB1, SRP14, ITGAM, VPS4B, CD22, PPP1CB, TRIM25, SERPINH1, PLP2, EZR, ADGRE3, SYNCRIP, HAPLN1, GFUS, LYPLA2, SLC14A1, SULT1B1, BUD31, PSMD5, C7, EIF4A1, CSRP2, RAB6A, PDCD6IP, HMCN1, CDH13, APOA4, UROD, PEG10, RPL4, ADH5, IGF1R, TUBB4A, HEG1, RACK1, DMKN, RPL13A, HSPA6, SLC7A1, RHOA, VCP, H1-10, EHD1, SH3GLB1, EML2, SPTB, RETN, PEPD, ARHGAP45, ATP6V1B2, ANGPTL3, TIMP3, RASA3, GPRC5C, GNA13, CCT8, QPCT, VIM, PLA2G2A, EIF1AX, RPL30, NAT1, ADAM10, F10, VCAM1, THBS4, IGFBP6, C6, HSPG2, FCN2, MYL6, HSPA5, QSOX1, COL1A1, ADRM1, FLOT2, PPIA, ARPC1B, KRT5, FCRL1, ADAM17, CLEC1B, SELP, DPP4, CCT7, VPS28, CNMD, PSMB6, LANCL1, LAMC1, DSG1, UBE2O, NMRAL1, IHH, XPO7, MSN, TNPO1, CYFIP1, DSTN, AP2B1, SPN, TUBB1, CD93, DCTN4, PCDHGC3, CSNK2B, GANAB, PGLYRP1, SELL, HSP90AB1, VPS37C, VTA1, RPL23A, BCAM, KIRREL1, ASPN, MDK, CAT, NHERF1, DCXR, ATP6V1A, PSMD1, DNM1L, STEAP3, SEC31A, ACTR2, HGFAC, ESD, RPS5, DNAJB2, CD55, TNXB, KRT17, MOB3A, CPN2, CARM1, GPM6A, SLC4A1, STAT3, GNAQ, CAPZA1, DIPK2A, ELANE, ANTXR1, CELF2, KIF5B, PTGFRN, CLDN5, RANBP1, SLC2A1, ITIH3, YBX1, GRK6, PTK7, PDCD10, FMNL1, SLC1A5, ATP2B4, RECK, SYTL4, UNC13D, RPS3A, FTH1, SLC38A5, EMILIN3, HPN, RUVBL1, ACSS2, MAPRE2, RPL27A, COLEC11, APOD, HNRNPK, SPP1, MTPAP, SULT1A1, IGSF8, CCT5, C5, NAP1L4, ITGA4, IL1RAP, ANXA11, IGFBP5, RPL31, FSTL1, KRT1, LCN2, LMAN2, TUBA4A, RRAS2, RUVBL2, BGN, RAB2B, GNA11, PSMC3, MPST, GARS1, CPD, FBLN7, GP1BA, COL6A1, SLC7A5, CMTM6, CPNE2, FERMT3, PKP1, NANS, F5, SAR1A, TPMT, LYN, ACO1, RGS10, LECT2, SPP2, P4HA2, MYO1G, DPT, ALDOB, GNAS, GCLM, SCAMP2, ACP1, NPEPPS, GGH, MFGE8, RPS10, AKR1C3, DHFR, FUBP1, LAMP1, RAP1GDS1, FHOD1, RPL7A, RAB35, LAMB1, RAB4A, SEMA4C, CHAD, CCN2, LOX, ERBIN, TFPI, EEF1D, PLA1A, CD48, PA2G4, CFI, RPS3, SULT1C4, ARG1, JUP, PROZ, EPS15L1, TFG, DENND1B, BPGM, RAB13, RPS15, ACLY, C8A, PSMA5, RPL6, PKM, GPX4, MEP1A, C1QC, SLC2A3, HMGB2, RELN, CLTB, PFKL, KRT3, DERA, FCER1G, RASGRP2, CLU, MYH11, AFM, SELENOP, AFP, SERPING1, SNTB1, EDIL3, FETUB, RAP2B, VAT1, DKK3, SRI, RAB21, GSTA2, AKR1C4, LCP1, WBP2, TIE1, SCRG1, HMGCS1, RPL11, RPS23, OLA1, SLC44A2, F8, AHCY, PBLD, CHMP2B, VCAN, GALK1, C1QTNF3, COMP, RAP1GAP2, ANXA1, KLKB1, CFH, ALDH7A1, AZU1, ANGPTL4, CLTA, AP2M1, PSMD14, GGTA1, ACTN1, RRM1, CPNE1, GSTT2, FLNB, BASP1, EIF6, PSMA2, RNH1, IST1, SLC44A1, FN3KRP, ALDOA, SPON1, DPYSL3, EEF1B2, MBL2, GLIPR2, PLVAP, URAD, TSPAN7, ADGRE5, CHIA, NIBAN2, RAC2, NOTCH1, CA2, MAT1A, EIF4E, MAP2, STXBP3, GPX3, CAVIN2, PM20D1, CRYAB, PTPRB, PRNP, STOM, IGF2R, PEBP1, F2, CLEC3B, RNPEP, MYOC, AP1B1, PTGR1, CNP, PTPRCAP, EHD3, KRT10, RAC1, HYAL2, PDE5A, SHMT1, ENG, ECM2, CPNE3, MYH10, MYH9, SUSD1, TSPAN9, VNN1, PRDX6, CD226, RPL35, SDCBP, MFAP4, PKLR, PLA2G4A, C5AR1, MAP4, APOC4, RBP4, SEPTIN11, OMD, C1S, PDCD6, LGALS3BP, S100A12, LDHB, ACSL4, GBE1, ATP2B1, ANTXR2, CYB5R3, RAB5B, PDE9A, PDLIM5, SCAMP4, FASN, PLG, ITIH4, FGL1, NT5E, PRKAR2B, COL3A1, RPL22, PLXND1, COLEC10, EIF2S2, ENDOD1, FN1, MAN1B1, CTSF, PTPN12, CCN1, S100A4, ITGB3, PSMD2, SNX2, SERPINB6, RELT, CAPN1, SLC6A4, PGK1, CD59, MAN2A1, CMTM3, CTSC, KCTD12, COL1A2, AGT, HSPB1, ADGRL4, CAPN5, GPC1, BPI, LRG1, S100A9, PTP4A1, CD81, RPS19, DIP2B, ALOX12, A2M, PRDX1, ITGAL, RALA, RPL15, RPL10A, ASS1, PLIN1, NAPRT, TGFB1I1, RAP1B, PLXNB3, APOC2, LGALS9, ATP6V1H, PTPRC, TUBB2A, PKHD1L1, PIGR, LBP, PCMT1, H1-2, CFL1, ARF6, H2BC15, SVEP1, B4GALT1, RPS2, RPSA, MEGF10, PCYOX1, IGFBP2, ANXA6, ASL, AOC3, MINPP1, RPL13, ENAH, C3, RNASE4, RPL12, HSPA8, CLTC, PFN1, SPTA1, BBOX1, TLN1, BSG, CACNA2D1, FBLN5, ACE, FAM3C, ITGB1, UBA1, F11R, F11, OLFM4, COL10A1, TGM2, ILK, TAGLN2, LRP1, ADK, P2RX1, LAMP2, ALDH9A1, STX11, ENPP1, CCT4, CTSD, ANXA3, CAP1, PTTG1IP, CLIC4, FBN2, GSTA1, LTBP4, MRC2, PSMC5, TF, MAGED2, SLC29A1, PHGDH, ANXA5, FUCA1, LDHA, ITGA6, RPL35A, ARID1A, PLIN3, CORO1C, RAN, FGA, ERP44, ARFGAP3, RHBDF2, HMGB1, RAB32, AHSG, SGTA, HSPA4, SMPD1, GDI2, NID1, SAA4, VPS35, RPS7, GLA, PODXL, FSCN1, HNRNPD, RAB37, PSMB4, STUM, KIDINS220, F2RL3, AKR1B1, EEF1G, LAP3, CD63, HEBP1, CLINT1, EPRS1, PRKACB, UGDH, NAPA, PGAM1, CNDP2, SV2A, G6PD, RPS25, CEACAM1, SCN2A, AP2A1, ATP1B3, VPS25, BZW1, DARS1, PROS1, COL12A1, MARCKSL1, VPS36, HSPA2, RHOG, AP1M2, DSP, EIF3F, CHMP1A, MARCKS, MOV10, TSPAN14, AMBP, CAPN2, PALM, S100A8, CD44, EIF5, NDRG1, CA3, VARS1, PIP4K2A, SERPINA5, LFNG, KRT6A, CLIC1, CCDC47, AKR1A1, RPL26, GNB1, VASN, FLNA, RPL8, ITGAX, CAPNS1, RPL7, CORO1A, CD151, CORO1B, ENO1, LRRC32, PLEK, MOB4, SAR1B, DPYS, MPIG6B, TTR, DAAM1, ITIH1, ADAMTS1, EEF2, HBB, RAB18, PEF1, YOD1, PRKCB, ITGA5, CNTN1, MGAT1, CD34, GBA1, APOA2, RAB5A, TUBB, LIMS1, PRDX2, PRG4, SRSF3, PIK3R6, RAB5C, KRT14, TUBB4B, KNG1, APOC3, FAP, PLSCR3, LGALS2, AKR7A2, PRXL2B, RPL18, PSMA6, PCBP1, B2M, F12, LTF, CP, ARL2, PAFAH2, PGD, PSMA4, ARF4, ITIH2, STX2, ALDH16A1, FHL1, CD47, ACAT2, NIBAN1, PTGES3, VPREB1, CDH5, MAT2A, RAB1B, RAB14, CFB, APOE, STAB1, C1QA, MASP2, CD53, VNN2, PCYOX1L, IGF2, EIF3I, MDH1, SCAMP1, RAB2A, NACA, DNASE1L1, APMAP, PLTP, C9, CHMP4B, CTSB, F13A1, SEC13, PYGB, COL18A1, NRAS, RAB8B, CDC42, ACTN4, SLC3A2, POSTN, RPL37A, ARSG, PTPN6, GLG1, SERPINA10, B4GAT1, CD276, ARPC4, CD9, TCP1, SHFL, MAMDC2, MST1, STAT1, GMFG, GAL3ST4, SNRPD2, RAB27A, GC, GDI1, PSMB5, UBQLN1, NPTN, HABP2, PLA2G7, MTHFD1, CYBRD1, GSTM3, XYLB, SFTPB, STXBP2, PCBP2, DNAJA2, VPS4A, IGFALS, B3GNT4, CBR1, ANXA7, KALRN, ALB, EFEMP1, NSF, CD46, NME2, PPBP, PRELP, ALDH8A1, CSK, ATP6AP2, NOTCH2, GNG11, RPS24, KRAS, ALDH1A1, PABPC1, UBE2M, SNAP23, PARVB, RALB, PROC, MYL9, CKM, APOB, M6PR, KPNB1, TKT, ALAD, ACTR1A, NOTCH3, PGAP6, PTPRJ, SERBP1, NEDD4, LUM, RPS11, SYTL3, GNB2, ART4, ARHGAP1, OLFML3, YWHAE, GDPD2, GSN, DNAJB1, S100A11, KRT73, CD36, CD5L, CD3G, MAN2B1, RPS9, FBP1, GAPDH, SYPL1, CD58, SEPTIN9, ADH4, PAICS, C1QB, CSRP1, SERPINA6, FTCD, ECM1, ABCC1, EHD4, CLEC11A, PYGL, TARS1, CPN1, RGN, APOA1, GMPPA, IGFBP4, ATP2C1, CKB, AHNAK, BAX, ARHGAP15, ITGAV, F13B, PRPS1, FGG, DNM2, USP14, MASP1, HTRA1, STIP1, FAH, HMBS, WWP1, CD37, JAK1, OAF, PAFAH1B3, HPX, MEMO1, FGR, STX4, APOH, ICOSLG, KYNU, GPD1, HSP90AA1, CPB2, YWHAQ, HRG, PLEKHA2, P4HB, PTPN11, PTPRG, LASP1, TES, ACTR3, UBE2N, RPL14, TXN, GNB4, GPX1, GPI, TNC, RPS6, CFP, GP1BB, CD109, PLXNB2, OGN, LIPC, UBQLN2, BPIFB1, THY1, RPLP0, CNN2, LPL, EEF1A1, VTN, DKKL1, ACAP2, PCOLCE, APRT, ENPP6, FGB, P4HA1, FABP1, SORD, ARPC1A, TKFC, EFR3A, C4A, CCT6A, APOF, USP4, PTX3, PHOSPHO1, ADH1C, TGFBI, PLCG2, VCL, ACAN, TIMD4, CPZ, RPS8, VAMP8, FMOD, EPHX2, UROC1, RAB7A, EPB42, PSMA1, GP9, COL6A3, VPS13C, WDR1, TAOK3, IGFBP3, PSMC2, GNG12, CSF1R, ATP1A1, CALD1, AMY2B, TALDO1, LCAT, SIRT2, FBN1, NDRG2, BHMT, SERPINF1, DHH, NCK2, ABCB6, GNAZ, PGM1, VSIR, TPP1, AARS1, FBLN1, SNRPB2, SNX5, IDH1, ABHD14B, ITGA2, SCAMP3, FH, CCT2, KYAT3, RAB27B, RPL5, DDAH2, ANGPTL6, PAPSS2, RPL27, CD14, CD99, CREG1, USP5, RAB10, PSMA3, SLC40A1, BMP1, ANXA2, C8B, CIB1, GP5, LTA4H, AACS, CSE1L, PON1, ACE2, SARS1, NPL, SBSN, ARPC2, MMRN1, BLVRB, TPI1, RAB11B, NPC2, ACOT7, ANO6, TSG101, TG, COL14A1, F7, ALPL, ALYREF, PPP1CA, MAN1A1, DPYSL2, ACHE, HP, PPP2R1A, DYNC1H1, ZYX, AQP1, ITGA1, YWHAH, ST13, RPL19, F9, SERPINA11, NPC1, SERINC1, NAPSA, SERPINA1, CHMP1B, SLC16A3, ATP5F1A, EPB41, PSMB2, ITGB2, RPS14, JCHAIN, GFPT1, RFTN1, SFPQ, SEPTIN7, APOM, CSN2, HPCAL1, COL2A1, SMOC1, PABPN1, PECAM1, SLCO3A1, ATIC, DAG1, TFRC, CDH1, ANXA4, YWHAB, CD82, GNPTG, SRGN, MYCT1, SULT1E1, YWHAZ, CHMP2A, KRT71, LGALS1, CRIP2, AP1G1, ADAMTS13, SQSTM1, HSP90B1, STX7, ICAM3, CCT3, SERPINF2, PSAT1, MICAL1, SEPTIN2, PDLIM1, OIT3, GPLD1, COL6A2, IQGAP1, ATP6V1E1
